Gene lists read by software from the paper's tables and supplementary files (Rummagene). Names were converted to human gene symbols, whatever the organism studied; row order is not kept.

Genes (2381): MRPL34, MIF4GD, CUTA, SSNA1, ALDH6A1, GRAMD1A, THRAP3, RRP1, PSMA7, OAZ1, AIDA, NME4, SRM, EIF4E2, HSD17B4, ARID3A, ATP5PF, CNOT11, LAPTM4A, EZR, MSANTD3, LUC7L3, MCM6, SKP1, TMEM126B, RPL31, NOPCHAP1, CNPY2, HMGB2, HMGCS1, ZCCHC3, MRPS2, ZMYM3, NDUFA1, SYNCRIP, UQCRH, MICOS10, ARMC6, RPL4, TUBGCP2, AGO2, DDX17, GSTO1, SEMA6A, SNRPD2, FUBP1, RBIS, IPO5, POLRMT, EPCAM, TRIM24, CENPN, RPL36AL, KRT10, MITD1, SORBS3, MRPL54, ASCC3, TMX2, EMC9, DDX27, MRPL17, CYC1, PSMA4, PWP1, CBX5, PSRC1, CLNS1A, SLIRP, GTPBP1, NEFM, PPRC1, SNAPIN, TBL3, PPP2R1A, PMF1, TCF3, RNPS1, SCD, LYPLA2, POLR1D, RPS10-NUDT3, ISG20L2, WDR1, ANKRD40, HLA-B, PSMC5, PRR36, TMBIM6, CNBP, ARPC1A, RPS2, SFRP1, SLC7A5, HERC2, CNP, TMX1, PTPA, UBE2S, CENPM, DGCR6L, C14orf119, ANTKMT, BUD23, ZNF787, ODC1, GPX4, RNF126, NES, SNRNP200, KRTCAP2, NDUFA12, RPS21, FLOT2, KNOP1, CISD1, RPS26, ATXN7L3B, COPS6, CTSC, RPL39, POLR2A, MRTO4, PPIA, MKNK2, CCND1, CASP2, TCF20, SMARCE1, ACVR2B, EP300, ARF1, MZT2A, SERP1, DLGAP4, NANS, CALD1, ATP6V0B, ERP29, MGST3, COX8A, FBXO2, NCBP2AS2, DLG5, RBPMS, XPO6, POLR2J, MAPK6, APOE, OXSR1, PIN1, UROD, SUDS3, KIF5A, S100A11, FPGS, GNA12, HMGN1, CYB5R3, TOMM5, SERF2, USP5, NIPSNAP1, TAF10, COX6B1, RAB1B, MARCKS, GPATCH4, COMMD6, AFMID, CENPW, THAP4, POP7, RPL21, ERAL1, CIB1, RPL7A, EIF3A, SLC25A1, CLPP, CCT8, SELENOK, EML4, TMEM11, TTYH3, EXOSC6, CDS2, SS18, MOB1A, XPO1, PGK1, NCAPD2, BCR, TXLNA, RPL18, CEBPZ, SNX6, ABRACL, HEBP2, DCUN1D1, PTDSS1, MTMR14, ECI1, KRAS, SRP14, CHCHD2, RPA1, CALM1, UQCRFS1, LSM4, POLR3G, FNDC10, CHP1, POLR2D, EYA3, LSM6, PRPF31, RNF10, COLGALT1, PHLDA3, ERBB2, SRPRB, THOC3, TMEM70, JMJD8, NDUFA3, C8orf33, VDAC1, RBM17, NDUFB7, RPS4X, MANBAL, CALU, METRN, RAN, PSMB3, YEATS4, SAMD1, COX14, EIF3B, RPS12, APLP2, SLC20A1, FLOT1, PSAP, RPS15, TNFRSF12A, SDF4, ATP6V1F, UBE2Z, SMIM26, SMARCD2, CENPU, PSAT1, PARP15, SNU13, HNRNPA1, VPS33A, CPSF4, TYMS, IMPDH1, ARF4, HDDC2, RNF5, FEN1, COMMD4, PTPN11, TLCD1, PES1, PLK1, PABPC4, PDCD11, GMPS, NAP1L1, ZNF121, TMSB4X, FLII, CLTC, H1-10, HINT1, MT-CO3, NTHL1, CDV3, NDUFAF3, ASMTL, TJP1, ITM2C, TOP2A, PFAS, PTDSS2, SNX17, UBE2R2, AUTS2, TRMT112, G6PC3, ACACA, LARP1, AURKB, MYG1, RPL17, CNFN, AK4, PARK7, VAT1, SLC25A38, AP2A1, LSM10, NCOR2, RPL5, SEPTIN9, DHX33, SF3B3, DNMT3B, PXDN, GTF3C6, EI24, UBE2G1, PFN1, TPP2, LY6E, FIS1, USB1, GMPR2, ZNHIT3, NANOG, PUS7, GGA2, PIM2, SPINT1, IFITM3, TOP1MT, CNN3, RPL35, MTHFD2, ZSWIM1, RPL27, EEF1D, NOCT, FGF2, SPG21, GFUS, CENPV, RPS20, MYL9, MIIP, DHX9, CPSF1, VKORC1, WDR18, SOX2, RBM3, TYRO3, ATP5PO, MNAT1, WDR43, SELENOH, PDLIM2, RANBP1, RNF167, COX7C, HNRNPK, MT-ND3, NIFK, MANF, RALBP1, RBMX, MRPL57, PRDX4, CARHSP1, RPL36, CENPX, CDKAL1, ZNF532, RBM10, PGP, NDUFB4, EIF5A, DAD1, RCC2, GPR176, EEF1E1, ZNHIT1, CHURC1, RABAC1, MPST, HSP90B1, SDF2L1, MRPL45, PSMB2, KCNQ2, RPL24, PRSS8, TRIP10, SKIL, KHSRP, STMN2, CLDN6, TUSC2, NDUFS3, MRPL36, PPA1, CDR2L, AFG3L2, MCM7, PUS1, UBAP2, RBPMS2, MAPKAP1, TAF1D, UPK3BL1, PRP4K, BLOC1S1, CSNK1G2, TSEN54, MT-CO1, DENR, COX7B, EIF3K, GNL3, API5, ZNF511, CCNB1IP1, UBA6, GDI2, DDX21, WASF2, ROMO1, DNPH1, PTMS, CCT5, SNRNP70, FBL, MIEN1, PAGR1, CAP1, IPO4, ANAPC15, PRTG, NDUFAF4, HSPD1, DDX52, CD63, RPN2, NAA10, UBA2, FSCN1, GAL, ENY2, RBM28, PRPF8, SMIM12, ATP1A1, ATP5MF, H2AJ, AKIRIN1, EIF4A2, SEMA6B, EIF1, YIF1A, GRB2, EIF1AX, IDH2, ANKRD9, TMSB10, ADSL, TOP1, ACAT2, LONP1, KLF16, NSFL1C, TTLL12, SEPHS1, MTG1, FRAT2, PLEKHM2, PGD, OXA1L, CNTNAP2, NACC1, GATAD2A, SRP19, NUDT5, TERF1, SND1, SURF1, DTYMK, ATP5F1E, DHX30, ECH1, AARS1, POLD1, PPM1G, HDAC1, CLTB, NT5DC2, WARS1, PKM, DMKN, BNIP3, NDUFAB1, SCAF11, MRPL1, SRF, ETV5, HSPA8, VPS4A, LETM1, SIVA1, APRT, HNRNPH1, HNRNPA2B1, CCNE1, NOP16, MTA2, YKT6, HSP90AA1, CD99, ACTG1, ECI2, WEE1, ZNF814, YME1L1, SEC13, SPAG7, BEX3, HAX1, SLC1A5, LZTS2, RPS27A, DENND1A, PPP3CA, ZNF543, EIF4A3, TMED4, SURF2, ERGIC3, USP44, MDK, STK11, CTDNEP1, TAGLN2, EIF3D, ZNF217, MARCKSL1, TPM1, SSU72, MT-CO2, CHCHD10, FMC1, PNRC2, CYB5A, PFN2, CRIPTO, TRIM28, UGP2, CIB2, PHPT1, RBM34, AKT1, SLC25A11, H2AZ1, CLIC1, NEIL2, FAM241A, DYNLT1, SPINDOC, CRMP1, CAPNS1, TMEM14B, S100A13, HNRNPH2, GIT1, NARF, PAIP2, NUTF2, TCF7L1, INMT, GMNN, POLR2I, SHKBP1, LRRC75A, PSMB5, MDN1, MCRIP2, RSRC2, RPL22, LDHB, RWDD1, HSPE1, PSMB10, GART, SYN3, RSL24D1, FADS2, TRIM71, RPL29, LOC102724594, HNRNPC, MRPL41, RREB1, EIF3F, MED4, RHEB, CSK, HMGN3, BSG, SNW1, LSM14A, ACOT13, PARD6B, STIP1, CALR, CDT1, TSR2, TIMELESS, ALDOC, HMBS, NSRP1, ARPC2, ZCCHC17, DPP3, SLC38A2, UBE2K, NOP56, BAG6, SIGMAR1, SAT2, YARS1, DNAJB6, WDR82, NDUFC1, EBNA1BP2, TXN, ATP5MF-PTCD1, GET4, SEPTIN2, GET3, POLR2G, LRRC47, MFAP2, XRCC6, DRAP1, H4C3, SKIDA1, EPN1, TCERG1, LCMT1, LSM2, ZIC2, RAC1, PSMD12, EIF3L, RPL10A, CAPZB, SLC25A3, NT5C, YWHAZ, MRPL51, UBA1, HSD17B10, NT5C3B, ATP5MG, BMS1, SUMO1, VPS51, SRRM1, C1orf174, DBI, CDC123, MIDN, EIF4H, TENT5B, PAXX, CKS2, USF3, ZFAND6, RPS5, SARS1, PSMD1, SNRNP40, SRPK1, IRF2BPL, PSMD11, PIMREG, H1-4, EHMT2, EIF3E, SAP18, MVD, MED22, FOXH1, FXR1, ARLN, UPF3A, RPLP1, SALL4, TNNT1, S100A10, FKBP3, SERBP1, WFDC2, ACTR1A, PAPOLA, KTN1, UBC, C1orf122, DBN1, CALM2, CRABP2, EIF3H, SHISA2, RPAIN, MYL6, FAAP20, SRA1, ILF3, COX17, LRRC8A, PDLIM1, RPL22L1, TMED2, CAPN15, VDAC2, OPHN1, FABP5, GPM6B, DCAKD, UQCRHL, IQGAP3, TMEM256, TRAF4, MATR3, CFL1, WDR54, KRT19, BEX1, R3HDM4, ZDHHC12, WDR46, SPCS3, OXLD1, B4GALT1, CHRAC1, MIS18A, NUCB1, PEBP1, TUBG1, DDX24, MTPN, ARGLU1, EIF3G, SLC33A2, NSUN5, NHSL3, NAE1, SSBP1, ZNRF1, ASS1, DRG1, TECR, ATP6V0C, HBS1L, CDIPT, LMNB2, LARS1, EIF4G1, H1-5, PSMA3, TIMM23, H3-5, TCOF1, EIF3M, HADHA, MRPL16, BTF3L4, NOP10, ADH5, NDUFB2, AP2S1, RPSA, RND3, CHCHD5, RARRES2, TBL1XR1, NELFE, WDR74, RPL23A, TXN2, FKBP1C, POMP, MRPS23, AKR1B1, HSF1, IGFBP4, MT-ATP6, AP1M2, ATP6V0E1, WDR76, GJA1, IMMT, STUB1, FLAD1, ARL2, TUBB2A, JADE1, VCP, KIF22, UBE2L3, FBLN1, MRPS7, OST4, IRF3, RNF114, FAM222B, PRRC2A, C11orf98, TAF6, LDHA, PTBP1, BRD2, CLPTM1, SLC2A3, CRK, DCUN1D5, PFDN1, PABPC1, CYFIP2, TRIOBP, CBX3, MT-ND2, ZFAND5, ORMDL2, DDX54, SMARCA5, BAZ2A, SPATC1L, OGA, SQSTM1, ZRANB2, NF2, NUDC, CYB5B, ZNF219, USP11, TCEA1, RPLP0, PPP4C, SMARCB1, EBPL, CS, ACBD7, IST1, SLC6A8, RNH1, SLC35A4, RPS15A, ZNRD2, RRP7A, PTGES3, HYPK, NREP, MORF4L2, RPUSD3, ACIN1, DUSP23, DHX38, TTYH1, HM13, MYDGF, CNOT1, RND2, UHRF1, PSMC1, NXN, ATAD3A, PHF23, DPYSL2, MRPL23, CCT3, SMURF2, TUBA1B, SRSF9, INTS1, EIF5B, NINJ1, RBM15B, TMEM160, PSMA5, PPP6C, CORO1B, INSR, NOP53, GTPBP6, SF3B6, MRPL12, WDR6, ATF4, GUK1, HCFC1R1, LRRC58, RNF220, QPRT, NABP2, FAM133B, BASP1, CDK2AP1, RBX1, UQCRC1, BTBD2, HNRNPUL1, CNPY3, RTN3, EFTUD2, GRN, TEX10, SNRNP25, TRAPPC6A, TSTD1, TM7SF2, TMEM184B, PITHD1, PPP1CA, HP1BP3, MRPS17, JUP, BRK1, RPL6, NMB, SHISA5, NDUFS6, RPS11, ASL, RPL13, PDHA1, RAB2A, CDC37, MRPS9, DPPA4, TRIR, RPL18A, CENPF, SGTA, NOP58, BCCIP, NQO2, HSPBP1, POLR2L, RERE, KIF2C, XBP1, NRBP1, NDUFB10, NCAPH2, VTI1B, FGFR1, SRSF11, SNRPB2, TRAPPC1, YTHDF1, ATP6V1E1, RNF2, UQCR11, FUNDC2, DESI2, NDUFA13, ATP6V1G1, SOX4, TSPAN4, SINHCAF, SCAMP5, NDUFA9, MRPS18B, SELENOS, ARPP19, UBXN1, IGFBP2, BEST1, SALL2, PDIA6, SRSF10, ZNF358, PRDX2, UBL7, BANF1, RNASEH2C, EIF3J, ARID1A, TARBP2, RTKN, UQCRQ, LMAN2, PGAM5, POP5, NACA, TPM4, TBCB, RPL9, ATP5F1C, DNAJA2, DGUOK, ATP5F1A, MAPKAPK3, CUEDC2, MAP4, TCP1, EEF1AKMT4, GTF3C5, DMAC1, DCTPP1, DDAH2, PLD3, TMEM223, CLPTM1L, CSE1L, AP2M1, IMP3, RAD23A, RPS23, MT-CYB, PSMD13, HDLBP, NAA38, RALY, BAX, PRIM2, PLS3, PSPH, DNAJB1, RFC1, TMEM97, PHC1, TOMM6, CD276, QRICH1, ANXA11, EPHB4, ELAC2, KLHL23, OAZ2, UBA52, EXOSC1, UBQLN4, CARM1, SYNGR2, ECHS1, EIF2AK2, TIMM17B, HMG20B, PEMT, SLC35B1, FAM89B, TUBA1A, RAD21, CCT7, EMC6, H1-2, GUCD1, BNIP3L, ULBP3, UTP18, SLTM, THY1, SLC25A6, CDC34, PFDN5, RPL30, ALDH7A1, WNK1, SRRT, MEX3D, ATP5ME, RBM14-RBM4, UBXN2B, NAA15, PGAM1, FBXO22, TMED9, MRFAP1, ENO2, FAM162A, TUBA4A, MRPL37, CAPN1, MYH10, BZW2, BCKDK, H3-3B, KPNA6, MT-ATP8, BABAM1, AIF1L, AURKAIP1, TGIF1, NUDT16L1, HMGN2, TTC39C, SF3B5, STRAP, AP2B1, TRAF7, LCK, ITPK1, SHMT2, MYL12A, AGPAT1, FBXO48, ALPL, CD9, DNM2, UCHL1, DYNLL2, SEPTIN7, COX4I1, CIAPIN1, HLA-C, CSTB, BOK, TMEM219, PRMT1, UNG, NICOL1, SLC16A1, PSME1, MRPL10, DNAJA1, CBR1, LSM7, MSH6, SPTBN1, CNOT12, TOMM20, TRAP1, UQCC3, SUGT1, RFWD3, DDX5, CDC20, CCT2, MRPL19, ANXA2, PRPS1, NR2F6, UBE2N, ELOC, LTA4H, LSM3, PTPMT1, LSR, COX5B, SSB, MRPS6, GPAA1, PIN4, PRPF6, SNRNP27, UXT, PSENEN, C2orf68, SRI, RBM25, CSRP2, HNRNPU, C11orf58, TET1, MBOAT7, IMPA2, EEF1B2, CCNJ, BOP1, NAA50, RABL6, IFNGR2, GGCT, SERPINH1, MT-ND6, EIF6, ST13, AASS, RFC2, BTF3, MBOAT1, ID3, TCEAL4, SSR2, SUPT16H, ZFP36L2, HMGA1, VARS1, SNRPC, KIF1A, AKR1A1, SH3BGRL3, RPS10, COA1, HDAC3, TEDC2, CTSD, ADAR, QARS1, ZMYND8, ACLY, TUBB4B, VIM, AKR7A2, RPS19BP1, ABCF1, PET100, PTPRF, KEAP1, NDUFAF8, ATXN10, CHCHD1, U2AF2, MT-ND1, NDUFS8, RRM1, SDHC, COQ10B, ATP5MC3, ETFB, HNRNPA3, SYAP1, RRP1B, SMIM20, PSMB4, COX5A, USP22, SKA2, CHMP7, DKC1, PSMG4, RPS6, SRP9, LRPAP1, RUVBL2, ARL3, PLEKHO1, MRPS26, PRPF40A, ARHGAP1, ADGRL1, MGAT4B, DCTN2, TIMM50, SLC7A3, CAVIN1, INTS11, COL18A1, MAGED2, CD24, SELENON, H3-3A, TPD52L2, H2AX, JARID2, EPHA1, RPL23, STC1, REEP2, FADS1, RNF26, RPL37, KDM5B, SLC75A1, RPA3, ACTN4, GPN3, TMEM259, EMG1, UGDH, SMPD4, EIF2S3, EMD, MYL6B, PSMF1, MLEC, MDH2, ATAD3B, TMEM258, GIGYF1, AZIN1, SNURF, FLCN, MRPL21, TARS1, GIPC1, CKB, KPNA2, SH3GLB1, SH3GL1, SREBF2, SAMM50, SLC5A6, PTGES2, SEC61B, FERMT2, KRT18, DYNC1H1, SF1, MRPL52, NAV2, LTAP1, ARPC5L, TPM3, CCDC117, RNF187, DDB1, MRPS5, POLR2H, AUP1, CDC42, TIMM10, SDC4, PRDX1, MTFMT, KXD1, RAP2B, COX7A2, MGA, PKIB, PUM3, PTPN14, MCM5, GALK1, PPP6R3, EGLN2, STRN4, ZSCAN10, EXOSC5, JPH4, CALM3, IFITM1, EIF5AL1, RHOF, SFPQ, CASC3, GNB2, SNRPD3, FXYD5, PPP1R14B, PIH1D1, MT-ND4, VCL, MEPCE, PRDX5, NMRK2, SLX9, GPI, SERPINB9, MT-ND5, POLE4, GSTP1, IARS1, HES6, OCIAD2, UTP20, MRPL28, YY1, SSR3, MACROH2A1, SNRPN, RBM39, FBXW5, SCAP, EEF1G, PFDN4, SLC25A5, RBM38, XRN2, LAMP1, TTC1, CFDP1, AURKA, SLC3A2, SPATS2L, CCDC59, MBD3, SUPT5H, QKI, EBP, KGD4, HELLS, CIAO2B, GNL1, RPL41, GPX1, BCL10, AEN, MRPL14, PFKL, PYCR1, GTF2F2, KDM5C, NDUFA2, FZD7, LRPPRC, RPF2, CMSS1, SNRPB, ZDHHC16, RPN1, YBX1, DARS1, PLPP2, SMU1, HIF1A, CSNK1A1, NOL4L, ALKBH5, NFE2L1, POU5F1B, BRAT1, CPNE1, GTF2I, CLDN7, ACOT7, RCC1L, YTHDC1, RPL7, CLTA, TUBB6, RPS29, PWWP2A, RAB3B, SRRM2, SHC1, PSMG3, TMSB15A, DEK, PSMD4, ATP5MC1, DCTN1, GID8, ST6GALNAC6, MTCH2, DNMT1, VAC14, RTL8C, NPC2, RIOX1, MGST1, MLF2, EIF4EBP1, TOMM40, SAMD4B, NUCKS1, ABCC9, FGFBP3, PSMA6, CLU, COA3, STX10, NDUFC2, NDUFV3, SRSF3, ZNF738, PLXNB1, PSME4, SLC29A1, DAZAP1, CSTF1, ZFP36L1, OTUB1, EXOSC7, SYF2, DNMT3A, SAFB, RPL19, SREK1IP1, U2SURP, MLST8, RPL12, MDH1, HMGN5, ERG28, SMAP1, PDHB, RBM42, USP9X, EIF5, CTNNA1, COL26A1, LSM12, MRPL22, NELFB, B3GNT7, AMD1, TRAPPC2L, NUP188, PDZD4, PLTP, ANAPC16, FASN, PHB1, COPG1, PA2G4, AP1B1, NEDD8, NMT1, FAM32A, TNRC6A, CHD7, MAP1S, ZBTB3, EIF3CL, PHGDH, COX6C, PAWR, ATP5F1D, SMYD5, MFN1, ATG101, NDUFB11, RAB12, FCGRT, MRPS16, USP7, DGCR8, RTCB, UBB, DDX11, MT1X, REX1BD, MRPL38, LIMD2, RPLP2, FOXM1, SNRPA1, DDX6, PKN1, MRPL32, TFDP2, MRPS33, RPS18, TPT1, PHB2, RPL17-C18orf32, CENPB, RDX, DCXR, PLCG2, SF3A1, RPL37A, ZFP42, TRABD, POLR3K, RRP9, STYX, HDHD5, PARP1, RPL3, SELENOM, ISCA2, HNRNPL, PAICS, AHCYL1, EFNA2, SLC7A1, RPS16, TOMM7, TNRC6B, HAUS1, CBX1, RRP12, SF3B1, IGDCC3, LRRK1, GTF2A2, PLCXD1, VASP, TIMP1, TMPO, SOX3, OLFML3, ALKBH7, DVL1, XYLT2, NDUFA6, CSNK1E, ZNF385D, JPT1, IMPDH2, H1-3, HLA-A, HNRNPF, GCSH, MRPS24, PCNA, RAB11A, ZNF462, TPX2, PYCARD, DDX1, GSPT1, BCAR1, NDUFB3, SKI, GRHL2, FLNA, CTDSP2, ARFGAP2, EIF2AK4, DYNLRB1, MYEF2, BOLA2B, POLDIP3, LAMTOR2, MARS1, THOC6, BUB3, APOBEC3C, RPL14, VPS25, PHF5A, METTL26, BRD3, YWHAE, FAM174C, RMND5A, PDAP1, SRSF7, SEC62, PRELID1, CBX2, FASTKD4, PSMC4, SMARCA4, EMC4, SLC2A1, SPARC, ISOC2, RAB34, LARP4B, CBS, NBDY, LAGE3, DNAJC11, HSPB1, TUBB, CDIP1, ATP5MJ, VAMP8, PSMC3, RPS3A, SNF8, RPL35A, GPBP1L1, HNRNPA1L2, STAT2, CSNK2A1, ZCRB1, XTBD1, PTOV1, TRIAP1, PLEKHJ1, KDM1A, NUP155, PRR19, ANP32A, TOMM22, PRDX3, ELAVL1, CNIH4, SPCS1, ITM2B, RCN1, CD81, DUT, CHMP2A, CNOT7, STK24, CHLSN, DSTN, MTLN, TRIP6, ITPA, TPM2, NHERF1, MTFP1, MSMO1, SLC50A1, PPIB, POLE3, HIKESHI, MYH9, RPS14, TMA7, MCRIP1, MRPL20, TMEM208, NOL7, TRMT10C, NDUFB9, CYP51A1, PSMD8, RAB5IF, RPS17, IER2, TMEM147, TK1, PQBP1, KAT7, MVB12A, RALA, MAGED1, FTL, CTNNBL1, CCNF, SLC39A1, IDI1, NUBP2, RHBDD3, MAP3K12, ARL6IP1, CST3, SLC7A8, ADSS2, PFDN2, LYRM4, KPNB1, ACTN1, FEZF1, COPRS, HUWE1, NENF, ATIC, RARS1, RPL10, ERI3, GADD45GIP1, THOC7, CCNB2, SRSF6, PTTG1, HNRNPA1L3, ARID1B, SF3B2, RANGRF, RPS25, RPL7L1, ZC3H4, HK2, MRPL53, NDUFS5, TIMM44, SNRPF, MT-ND4L, LRFN4, NDUFA11, SELENOW, PBX1, HMGB3, MAD2L2, RNF181, GCHFR, ZNF483, GPC3, ATOX1, EWSR1, COL6A1, HNRNPM, SACK1H, PLIN3, CDK16, RBFOX2, RPS24, AP3S1, MICOS13, RPS13, RSL1D1, AAMP, SRSF5, CCNG1, ECSIT, SS18L2, UPP1, SURF6, MED16, COX7A2L, SLC39A10, CHTOP, COX16, METAP2, SFRP2, GLG1, MTHFD1, PSME2, HACD3, EIF1B, FARSA, SAE1, NUDT4, KIF1C, CXADR, TAGLN, SEC61G, DSG3, DNAJC21, RBPJ, TRIM5, FAU, ARF6, RPL28, CRIM1, RNF7, EDF1, CCND2, PRDX6, ITGB3BP, ZYX, PHIP, RTRAF, CAD, GNAS, IGF2BP2, GLUL, EIF4G2, PRKDC, LAMTOR1, RBM8A, GNG4, NAP1L4, CCAR2, NCLN, PAK1, NUDT22, NR6A1, SMS, TIMCC, PTP4A2, KLHDC3, RPS9, KHDRBS1, ZNF581, USP39, IQCK, MTX1, SMG5, ATG12, SOD1, TLE5, MCRS1, NME2, WBP11, MRPL47, CCT6A, SETD5, DIAPH2, ILF2, POLD2, YBX3, COX20, TMTC3, CSDE1, FAM50A, MRPL55, ITGB5, TNPO3, MRPL11, SFXN1, CTTN, AKT2, CD151, GLO1, GABARAP, CRABP1, GNG5, H3-7, RAB13, PPP2CA, DAPK3, ALDOA, RTF1, EEF2, SHISA9, RPS27L, TRMT1, MEA1, PDK3, NARS1, NRDC, ATP5MC2, MSI1, SUMO2, TOP2B, HSBP1, ERH, APEH, LRRC7, GTF3C1, GNB1, STOML2, DHX36, DDX39A, FDFT1, PFKP, RAD23B, HDGFL2, PSMD2, SLC12A2, DDX46, RPL15, COTL1, CIRBP, FKBP1B, WTAP, ALDH1B1, PELP1, TRPC4AP, ANP32E, DAG1, PCK2, CRACR2B, RHOA, G3BP2, NHP2, ANXA5, ID1, PDIA3, CCDC124, EXTL3, PSME3, RPL8, MRPS18C, RANGAP1, FDXR, IFITM2, DPYSL3, BRMS1, CCDC137, HNRNPD, IDH1, MFGE8, SNRPE, VPS28, ATP5PD, BBLN, APOC1, TMEM9, NOC2L, TIMM8B, REXO2, SUMF2, UBL5, RPUSD1, AHSA1, RPS28, PAPSS1, EXOSC8, PGRMC1, PAQR4, DYNLL1, HMGB1, GARS1, NLE1, CDK4, DAXX, B4GALT2, ANAPC11, MCM3, THYN1, SUB1, RNASEK, RPL39L, JTB, GANAB, RRP15, TXNL4A, POLDIP2, ZNF286A, EHMT1, MRPS34, CCNI, MYL12B, CYBA, LSM5, SULT1B1, U2AF1, TMEM205, B3GALT1, MAF1, PLAAT3, RPL32, PSMB7, STARD7, NETO2, PHLDA1, RNASEH2A, GOT2, STMN1, NOLC1, GAPDH, C12orf57, RPS8, ARHGEF19, TLN1, CD320, ZBTB44, CTBP2, PTMA, COXFA4, POLR2E, PABPN1, HSPA9, MPG, CNDP2, BUD31, ATP5F1B, ARL6IP4, MYBL2, SPINT2, DBP, GNAI2, NDUFS2, PTRHD1, MORF4L1, BOLA3, LIMK1, PUSL1, SMARCC1, NPM3, RAC3, VEGFB, NDUFV2, RPS19, WDR4, A1BG, SNRPG, RPL38, TSR3, POLR2F, UBR4, FSTL1, MRPS21, ATP1B3, ELOB, RBM14, BAK1, SNRPD1, DHCR7, ATP5MK, EIF4B, HIGD2A, NME1, ADISSP, KDELR1, MRPL4, TIMM13, PAFAH1B3, ATP6V1A, PDCD5, MAP2K2, CNN2, NMRAL1, RPS3, CENPH, UBTF, TEAD2, PRKCSH, EID1, DCP2, UBE4B, FAM234A, TRA2A, XRCC5, COX6A1, DHX15, UPF1, IMP4, RSPH9, EEF1A1, BRD4, ORC4, ETV4, TAX1BP3, SAR1A, TRAPPC5, CACYBP, RBBP5, EXOSC4, AP3D1, SOX12, UBE2D2, CDK2AP2, GLRX3, PUF60, P4HB, ERCC2, ARF5, TUFM, RPL11, NME3, HSP90AB1, SEC11A, AGPAT2, EIF2S2, ARF3, HES5, YTHDF2, JPT2, NUDT1, PSMB6, GINS2, LLGL1, TMEM183A, SEC22B, NUCLEOLIN, HNRNPH3, NDUFS7, FTH1, CARMIL1, SSR4, RRM2, THOP1, EPPK1, SLC52A2, CCDC12, HDGFL3, NUP43, COPE, ENO1, CDCA7L, RPL34, PPP1CB, MALSU1, LAPTM4B, MDM4, BIRC5, TUBB2B, E2F4, TRA2B, PCBP2, SLC25A39, DDTL, PSMD7, NDUFB6, PCBP1, MAP7D1, FNBP1L, TFAM, RTN4, LASP1, NSMF, TUBA1C, POGZ, UTP11, LAMTOR4, RUVBL1, TAF11, PDPN, ALYREF, CYCS, RHOT2, PDIA4, VRTN, PEDS1, SMARCD1, CHD8, ARPC1B, ARID2, RACK1, RPL27A, ACP1, CAPZA1, FKBP4, MIF, YIF1B, CAMTA1, CHAF1A, SF3B4, RPS7, TDG, CHD4, CYP2S1, TGIF2-RAB5IF, NDUFA8, BRI3, CCT4, MRPL27, TBCA, ISYNA1, HNRNPA0, PSMD3, RPL26, PPIG, JUND, MTDH, CKS1B, NAXE, TKT, HK1, HNRNPAB, DYNC2I2, DDX18, ALG3, LRRN1, YWHAQ, SCAND1, RPL26L1, TALDO1, SSRP1, TXNRD1, KIF18B, ATRAID, KCMF1, C6orf62, RPL13A, DHCR24, KARS1, TMEM14C, TPR, HCFC1, GYG2, NOB1, COA4, CHMP1A, PPP1CC, YWHAB, BOD1, EIF1AD, TMEM141, RRP36, GRINA, YWHAG, PUM1, LIN28A, CCNB1, H2AZ2, PEG10, CSNK2B, TCEAL8, TCTN2, WSB1, HSPA5, AP1S2, NPM1, RFC3, C19orf53, MRPL15, RPL36A, SON, APEX1, TBCD, RPS27, FKBP8, LITAF, EIF4EBP2, GLRX5, ATP5PB, TSC22D2, UQCC5, UBAC1, ZNF593, WDR45B, PRR13, CCDC122, STK25, GCN1, ARPC3, TWF2, KRT8, POLR1H, FUS, FIBP, AGTRAP, NSA2, PRRC2C, MZT2B, AAAS, UBE2M, DGKZ, ADRM1, NOTCH3, DDX41, PSIP1, ITGB1, SKP2, YWHAH, PSMD14, NASP, ELOVL5, YDJC, ZNF444, TXNDC17, TNPO2, STXBP4, DNAJC8, HSPA4, PODXL, TADA3, SF3A3, CRTAP, ATP5IF1, ILRUN, NUP50, BCAS4, DDOST, ARID3B, USP28, NOSIP, CKAP4, L1TD1, NDUFB1, TPI1, SRSF2, PAFAH1B2, CMC2, H2AC14, ATP1B2, ACAA2, CTBP1, STMP1, SNX5, MAP1B, SNRPA, RBBP7, SMC3, SQLE, NUP62, ISCU, DPY30, NDUFS4, HDAC2, TAF7, RBMXL1, SET, CKAP2, HNRNPDL, DNAJC19, BCAP31, H2AC20, PGLS, CA11, CCDC6, UQCC2, BEND3, MRPS15, EIF3I, PMVK, SOX11, RAB11B, FDPS, SART1, C1QBP, ARL16, GPS1, TMED3, IGF2BP1, UBE2C, TACC3, DPF2, ACTB, MRPS12, AHCY, GRWD1, CCDC85B, NUP93, ANKRD13B, SMO, NDUFV1, DBF4, MIX23, NDUFB8, TOB2, PBDC1, MTCH1, UQCR10, CTPS1, ALDH16A1, PSMA2, ISG15, IFI6, BCL2L12, POU5F1, UQCRB, BYSL, ANAPC5, PLCB3, CDC26, PSMB1, HNRNPR
Column: 41592_2023_2128_MOESM3_ESM.xlsx-Table_S2-Table_S2_gene_level_RNA_structure_heterogeneity

Genes (99): RPS16, RPL21, RPS8, RPS27, RPL10, RPL34, RPS5, RPL19, RPL18A, UBA52, RPL11, RPLP2, RPL9, SET, RPS11, YWHAE, ATP5F1E, RPS15A, MT-CO1, RPL12, RPL31, TUBA1B, ACTB, RPL27, LRRC75A, RPL36, TMSB10, RPS15, RPL35, RPS29, H4C3, HMGN2, RPL35A, RPL13A, RPL27A, MT-CO2, TMSB4X, HNRNPA1, RPL26, RPLP0, RPLP1, RPL18, RPL30, RPS12, RPL10A, TUBA1A, RPS18, ATP5MC2, RPL37, RPS9, RPS24, RPL15, RPS3A, RPL4, MIF, RPS3, RPL3, RPS19, RPL7, MT-CO3, RPL32, TUBB2B, TUBB, RPL37A, ACTG1, RPS14, CRABP1, RPL41, RPSA, RPS13, RPL38, EEF1A1, HNRNPL, RPL6, RPS23, RACK1, EIF2S3, HMGB1, RPS6, PPIA, RPS20, RPL8, RPL28, RPL24, RPL7A, RPL29, RPL13, RPL23A, RPL5, RPS2, RPS25, GAPDH, RPS27A, RPS28, RPS4X, RPL39, RPL23, EEF2, SERF2
Column: 41592_2023_2128_MOESM3_ESM.xlsx-Table_S3-Table_S3_Unsupervised_clustering_of_RNA_structure_heterogeneity_window_level

Genes (34): RPS13, ACTB, RPL30, RPS15, HMGN2, RPL11, RPS8, UBA52, RPL36, RPL23A, RPL18A, RPS11, RPL10, RPS6, EIF2S3, RPLP0, RPS5, RPL5, RPL6, SET, RPL19, RPL34, RPS19, TMSB10, RPS27A, RPS2, RPS4X, RPS3, RPS14, RPL41, RPL23, RPL32, RPL10A, RPL39
Column: 41592_2023_2128_MOESM3_ESM.xlsx-Table_S4-Table_S4_The_well-correlated_genes_between_RNA_structure_changes_and_their_translation

Genes (126): NDUFS3, EIF4EBP2, HSPE1, NACA, USP11, RNPS1, COX6B1, SRRM1, RPL17, MRPS21, SON, RPL11, HSPA4, RPL13, IMPDH2, HNRNPAB, SNRPA, RPL5, EZR, FSCN1, LMNB2, ZC3H4, C1QBP, RPL35, SLC16A1, TOMM7, SUB1, CDC37, DEK, PIM2, NUCLEOLIN, MATR3, NOP16, PTBP1, LSM7, POMP, KPNA6, PSMB4, LDHB, MORF4L2, MRPS15, RPL23, EDF1, PSMA7, YWHAE, LUC7L3, SUDS3, B4GALT1, PRPF6, CFDP1, UQCRQ, WDR43, LONP1, IRF2BPL, CYCS, EIF3K, GIGYF1, ARL6IP1, ARPC2, ZIC2, RPL35A, MAD2L2, RTF1, TOMM22, CMSS1, RSL1D1, EEF1B2, TUBA1B, HNRNPA0, DDX18, PDAP1, HNRNPUL1, HNRNPDL, GNG5, ACTN4, EIF1, COX7B, RPS14, YWHAG, EIF4H, HNRNPR, RPL38, NOLC1, PARD6B, PTMA, SRSF2, SRSF7, MRPL21, GNB1, RPS16, CAP1, CSDE1, RPL41, FOXM1, CKS2, UBB, CDC42, HSPA9, RPL4, NDUFB7, RPL23A, SNRPB, FDFT1, ETV4, FARSA, RPS26, FUS, RBBP5, SLC29A1, SQLE, RBM8A, SLIRP, AP3D1, RPL36A, KDM5B, EIF4G1, CCT7, ST13, SLC25A5, TMEM258, ANAPC11, ITM2C, RPS8, SEC13, CALR, CSNK1G2
Column: 41592_2023_2128_MOESM3_ESM.xlsx-Table_S5-Table_S5_The_genes_that_have_both_RNA_structure_changes_and_RNA_half-life_changes_in_hESCs_and_NPCs

Genes (34): TJP1, NDUFA12, SKP1, QKI, CSE1L, DDX27, DNAJC8, NUP155, NUDT4, DHX9, AHSA1, POP7, DNMT3B, YWHAH, EIF3D, TPM3, SF3B1, PSIP1, NME1, UQCC2, EWSR1, NDUFB9, DYNLL1, YTHDF1, SUGT1, LDHA, USP9X, PELP1, SF3A1, COXFA4, HSP90B1, HMGB2, NDUFC2, BCL10
Column: 41592_2023_2128_MOESM3_ESM.xlsx-Table_S5-Unnamed_4

Genes (145): ARF5, NAP1L4, TPR, JARID2, MEA1, NDUFAB1, EID1, CCT3, HNRNPD, ILF2, FIS1, SURF6, ILF3, CHCHD1, FLOT1, LSM3, NDUFS5, CSNK2B, EIF3H, MIDN, LETM1, RPL9, IER2, CBX5, WTAP, SF3B2, FBL, EIF3G, HNRNPC, SNRPD1, PRKDC, TUBB, RPS25, AURKAIP1, SRI, EIF2S2, ACIN1, EIF3F, UQCRC1, PSMD8, CCT5, GDI2, DNAJA1, RPL6, TPT1, MRPS26, TRAP1, EIF4A3, STIP1, SMARCC1, SLC2A1, CASP2, FASTKD4, STARD7, SUPT16H, CAPZA1, RPA3, MLF2, PCBP1, RBM14, ID3, NPM3, TCEA1, KRT8, PRELID1, MYBL2, NUDC, SSR2, NR6A1, RPL14, MARCKSL1, FUBP1, HSPD1, ETV5, CDK2AP1, MRPL22, PTGES3, GIT1, MTPN, SF1, COA4, TCF3, USP22, TXNL4A, GLG1, NUP62, PPM1G, NDUFV1, TPX2, HSP90AB1, AKIRIN1, XRCC5, SLC2A3, ARPC5L, PA2G4, DDX17, C6orf62, EHMT2, PLK1, NOP56, EIF3B, CLIC1, CNP, ARF1, RACK1, SAFB, TUBB4B, SNU13, SET, MTCH2, RAN, MRFAP1, KHDRBS1, RANBP1, VCP, NOL7, TPM1, RPL24, C11orf58, POLR2H, COX4I1, RPL15, PSMB1, SRSF3, HAX1, HNRNPM, RMND5A, KDM1A, NDUFB10, SERBP1, BCAR1, KRT18, HSPA8, MRPS2, SNRNP25, DHCR24, MCM7, HNRNPU, CHAF1A, NASP, DUT, HADHA, SHC1, LARP1, C19orf53
Column: 41592_2023_2128_MOESM3_ESM.xlsx-Table_S5-Unnamed_8

Paper: PMC10927541
